Paper: PMC9304912
Source: Rummagene, which extracts columns of genes from supplementary tables. Genes are given as human symbols even where the study used another organism, and not in the table's order.

Column: main.nxml--Aberrant_genes
Caption: by GO and KEGG analyses (Table S6-S7), and divided into the following four subtypes (**Table 2**)  Functions and corresponding therapies for aberrant genes in ctDNA subtypesFLT1KDRFLT4FLT3FGFR1FGFR3CCND1CDKN2BCCNE1CHEK2ATMATRC11orf30PALB2BRCA2BRCA1NBNPMS2ESR1ARPTENPIK3CAPIK3CBPIK3R1PIK3R2AKT1AKT2AKT3MTOREGFRERBB2ERBB3
Genes (32): AKT1, AKT2, AKT3, AR, ATM, ATR, BRCA1, BRCA2, CCND1, CCNE1, CDKN2B, CHEK2, EGFR, EMSY, ERBB2, ERBB3, ESR1, FGFR1, FGFR3, FLT1, FLT3, FLT4, KDR, MTOR, NBN, PALB2, PIK3CA, PIK3CB, PIK3R1, PIK3R2, PMS2, PTEN

Column: mmc2.xlsx-Table_S2-Table_S2_List_of_the_1021_targeted_genes_and_their_coverage
Genes (1016): ABCA13, ABCB1, ABCC1, ABCC11, ABCC2, ABCG2, ABL1, ABL2, ABRAXAS1, ACACA, ACIN1, ACTB, ACTG1, ACTG2, ACVR1B, ACVR2A, ACVRL1, ADAM29, ADAMTS5, ADCY1, ADGRA2, ADGRL2, AFF1, AFF2, AFF3, AFF4, AGO3, AHNAK, AKAP9, AKT1, AKT2, AKT3, ALB, ALK, AMER1, AMOT, ANGPT1, ANK3, ANKRD27, ANKRD30A, ANKRD30B, ANKRD36B, APC, APEX1, APOBEC3B, AR, ARAF, ARAP3, ARFGEF1, ARFGEF2, ARHGAP26, ARHGAP29, ARHGAP35, ARID1A, ARID1B, ARID2, ARID4B, ARNT, ASCL4, ASH1L, ASMTL, ASPM, ASTN1, ASXL1, ASXL2, ATIC, ATM, ATP11B, ATP12A, ATP1A1, ATP2B3, ATR, ATRX, AURKA, AURKB, AXIN1, AXIN2, AXL, B2M, BAP1, BARD1, BAZ2B, BBS9, BCAS1, BCL11A, BCL11B, BCL2, BCL2A1, BCL2L1, BCL2L11, BCL3, BCL9, BCLAF1, BCOR, BCORL1, BCR, BIRC2, BIRC3, BLM, BMPR1A, BMPR2, BNC2, BPTF, BRAF, BRCA1, BRCA2, BRD2, BRD3, BRD4, BRINP3, BRIP1, BRSK1, BRWD1, BTK, BTLA, BUB1, C1QA, C1S, C3orf70, C8orf34, CACNA1D, CACNA1E, CADM2, CAMTA1, CAPN7, CARD11, CASP1, CASP8, CASQ2, CBFB, CBL, CBLB, CBR1, CBR3, CCNA1, CCNB3, CCND1, CCND2, CCND3, CCNE1, CCT3, CCT5, CCT6B, CD22, CD274, CD33, CD5L, CD74, CDA, CDC73, CDH1, CDH11, CDH18, CDH23, CDK12, CDK13, CDK4, CDK6, CDK8, CDKN1A, CDKN1B, CDKN2A, CDKN2B, CDKN2C, CEBPA, CHD1, CHD1L, CHD3, CHD4, CHD6, CHD8, CHD9, CHEK1, CHEK2, CHFR, CHI3L1, CHN1, CIC, CIITA, CILK1, CKS1B, CLCC1, CLDN18, CLP1, CLSPN, CLTC, CNOT3, CNOT4, CNTN1, CNTN5, CNTNAP1, CNTNAP5, COL1A1, COL26A1, COL2A1, COL5A1, COL5A2, COL5A3, COPS2, CPS1, CREB3L1, CREBBP, CRKL, CRLF2, CRNKL1, CRTC1, CRYBG3, CSF1, CSF1R, CSF3R, CSMD1, CSMD3, CSNK1A1, CSNK1G3, CSNK2A1, CTCF, CTLA4, CTNNA1, CTNNA2, CTNNB1, CTNND1, CUL3, CUX1, CYBA, CYLD, CYP19A1, CYP1A1, CYP1B1, CYP2A13, CYP2C19, CYP2C8, CYP2D6, CYP3A4, CYP3A5, DAXX, DCC, DDR1, DDR2, DDX3X, DDX5, DEK, DHX35, DHX9, DIAPH1, DICER1, DIS3L2, DLC1, DMD, DNAH6, DNAJC11, DNM2, DNMT1, DNMT3A, DOCK2, DOCK7, DOT1L, DPYD, DRGX, DTX1, DUSP22, DYSF, EBF1, ECT2L, EEF1A1, EGFR, EGR3, EIF2AK3, EIF3A, EIF4G3, ELAC2, ELF1, ELF3, ELF4, ELL, ELMO1, ELN, ELOC, EME2, EML4, EMSY, EP300, EPAS1, EPC1, EPCAM, EPHA1, EPHA2, EPHA3, EPHA4, EPHA5, EPHA7, EPHB1, EPHB2, EPHB4, EPHB6, EPOR, EPPK1, EPS15, ERBB2, ERBB3, ERBB4, ERBIN, ERCC1, ERCC2, ERCC3, ERG, ERRFI1, ESR1, ESR2, ETS1, ETV1, ETV5, ETV6, EWSR1, EXT1, EXT2, EZH2, EZR, F8, FAM131B, FAM135B, FANCA, FANCC, FANCD2, FANCG, FANCM, FAP, FAS, FASLG, FAT1, FAT2, FAT3, FAT4, FBXW7, FCGR1A, FCGR2A, FCGR2B, FCGR3A, FCRL4, FGF10, FGF14, FGF23, FGF3, FGF4, FGF6, FGFR1, FGFR2, FGFR3, FGFR4, FH, FKBP5, FLCN, FLG, FLI1, FLNC, FLT1, FLT3, FLT4, FMN2, FMR1, FN1, FNDC4, FOXA1, FOXA2, FOXL2, FOXO3, FOXP1, FOXQ1, FRG1, FRMPD4, FUBP1, FUS, FXR1, FYN, FZD1, G3BP1, G3BP2, GAB2, GABRA6, GALNT12, GATA2, GATA3, GFRAL, GIGYF1, GKN2, GLB1L3, GLI1, GLI2, GLI3, GMPS, GNA11, GNA12, GNA13, GNAQ, GNAS, GNG2, GPC3, GPX1, GRB7, GRIN2A, GRM3, GSK3B, GSTM5, GSTP1, GUSB, H1-2, H1-3, H1-4, H2AC11, H2AC16, H2AC17, H2AC6, H2BC11, H2BC12, H2BC17, H2BC5, H3-3A, H3-5, H3C2, H4C9, HCLS1, HCN1, HDAC1, HDAC4, HDAC9, HECW1, HERC2, HEY1, HGF, HIP1, HLF, HMCN1, HNF1A, HNRNPDL, HOXA11, HOXA13, HOXA3, HOXA9, HOXB13, HOXC13, HOXD11, HOXD13, HRAS, HSD3B1, HSD3B2, HSP90AA1, HSP90AB1, HSPA8, HSPD1, HSPH1, IDH1, IDH2, IFITM1, IFITM3, IFNG, IFNGR1, IGF1R, IGF2, IGF2R, IGLL5, IGSF10, IKBKE, IKZF1, IKZF2, IKZF3, IL1RAPL1, IL21R, IL6, IL6ST, IL7R, IMPG1, ING1, INHBA, INPP4A, INPP4B, INPP5D, INPPL1, IRF2, IRF4, IRF6, IRS2, ITGB3, ITK, ITSN1, JAK1, JAK2, JAK3, JARID2, KALRN, KAT6A, KAT6B, KCNJ5, KCNQ2, KDM2B, KDM3B, KDM5A, KDM5C, KDM6A, KDR, KEAP1, KEL, KIF5B, KIT, KLB, KLF4, KLHL6, KLK1, KMT2A, KMT2C, KNSTRN, KRAS, KRTAP5-5, L3MBTL1, LAMA2, LCP1, LEF1, LGALS8, LIFR, LPP, LRP1B, LRP2, LRP4, LRP5, LRP6, LRRC7, LRRK2, LRTM3, LSMEM1, LYN, LZTS1, MACF1, MAD1L1, MAGI2, MAGOH, MAML2, MAML3, MAP2K1, MAP2K2, MAP2K4, MAP3K1, MAP3K13, MAPK1, MAPK3, MAX, MCC, MCL1, MCM3, MDH2, MDM2, MDM4, MECOM, MED12, MEF2C, MEN1, MET, MGA, MIB1, MIOS, MITF, MKI67, MLH1, MLH3, MLLT3, MLLT6, MMP11, MMP2, MN1, MNDA, MNX1, MPL, MPO, MRE11, MRTFA, MS4A1, MSH2, MSH3, MSH4, MSH6, MSN, MSR1, MTHFR, MTOR, MTRR, MUC5B, MUTYH, MYB, MYBL2, MYC, MYCL, MYCN, MYD88, MYH10, MYH11, MYH14, MYH9, MYO3A, NAP1L1, NAV3, NBN, NBPF1, NCAM2, NCF2, NCF4, NCK1, NCOA2, NCOA4, NCOR1, NCOR2, NCSTN, NDRG1, NDUFA13, NEB, NF1, NF2, NFATC4, NFE2L2, NFE2L3, NIN, NKX3-1, NLRC3, NOD1, NOS3, NOTCH1, NOTCH2, NOTCH3, NOTCH4, NPM1, NQO1, NR1I2, NR2F2, NR4A2, NRAS, NRP2, NRXN1, NSD1, NSD2, NSD3, NTHL1, NTM, NTRK1, NTRK2, NTRK3, NUMA1, NUP107, NUP210, NUP98, NUTM1, NUTM2A, OBSCN, OGDH, OMD, OPCML, OR11G2, OR2T4, OR4A15, OR4C6, OR5L2, OR6F1, P2RY8, P4HB, PABPC1, PABPC3, PAG1, PAK1, PAK3, PALB2, PARP1, PASK, PAX3, PAX5, PAX7, PBRM1, PBX1, PC, PCDH18, PCK1, PCLO, PCSK6, PCSK7, PDCD1, PDCD11, PDCD1LG2, PDE4DIP, PDGFB, PDGFRA, PDGFRB, PDILT, PDK1, PER1, PGR, PHF1, PHF6, PIK3C2A, PIK3C2B, PIK3C2G, PIK3CA, PIK3CB, PIK3CG, PIK3R1, PIK3R2, PIK3R3, PIP5K1A, PKD1L2, PKHD1, PLAC8, PLAG1, PLCB1, PLCG1, PLCG2, PLK1, PLXNA1, PLXNB2, PMS1, PMS2, POLD1, POLE, POLQ, POLR2B, POM121, POM121L12, POT1, POTEG, POU2AF1, PPARG, PPM1D, PPP1R17, PPP2R1A, PPP6C, PRAM1, PRDM1, PRDM16, PREX2, PRF1, PRKAA1, PRKAR1A, PRKCB, PRKCI, PRKDC, PRKN, PRRX1, PRX, PSG2, PSIP1, PSMB1, PSMB5, PTCH1, PTCH2, PTEN, PTGS1, PTGS2, PTK2, PTPN11, PTPN13, PTPN2, PTPRB, PTPRD, PTPRF, PTPRJ, PTPRK, PTPRO, PTPRT, PTPRU, RAB35, RAC1, RAC2, RAD21, RAD50, RAD51, RAD51B, RAD51C, RAD51D, RAD54B, RAF1, RANBP2, RARA, RASA1, RASGRP1, RB1, RBL1, RBM10, RECQL4, REL, RELN, RET, RFC1, RGS3, RHEB, RHOA, RHOH, RHOT1, RICTOR, RINT1, RIT1, RNASEL, RNF213, RNF43, ROBO1, ROBO2, ROBO3, ROCK1, ROS1, RPGR, RPL22, RPS6KB1, RPTOR, RSPO2, RSPO3, RUNX1, RUNX1T1, RUNX2, RXRA, RYR1, RYR2, SBDS, SCUBE2, SDHA, SDHAF2, SDHB, SDHC, SDHD, SEC31A, SEMA3A, SEMA3E, SEMA6A, SERP2, SERPINA7, SERPINB3, SERPINB4, SETBP1, SETD2, SETDB1, SF1, SF3A1, SF3A3, SF3B1, SFPQ, SGCZ, SH3PXD2A, SHH, SI, SIN3A, SLC16A1, SLC1A2, SLC22A16, SLC22A2, SLC22A3, SLC34A2, SLC67A1, SLCO1B3, SLIT1, SLIT2, SLX4, SMAD2, SMAD3, SMAD4, SMARCA4, SMARCB1, SMARCE1, SMC1A, SMC1B, SMO, SMURF2, SNCAIP, SNTG1, SNX29, SOD2, SOS1, SOX10, SOX17, SOX2, SOX9, SPEN, SPOP, SPRR3, SPSB4, SPTA1, SRC, SRD5A2, SRGAP1, SRGAP3, SRSF2, SRSF7, SSX1, STAG1, STAG2, STAT1, STAT3, STAT5A, STK11, SUCLG1, SUCLG2, SUFU, SULT1A1, SUZ12, SVEP1, SYK, SYNCRIP, SYNE1, TAF1, TAF15, TAF1L, TAL1, TBL1XR1, TBX15, TBX22, TBX3, TCERG1, TCF12, TCF3, TCF4, TCF7L2, TCL1A, TCP11, TEC, TENM3, TENT5C, TERT, TET2, TFDP1, TFDP2, TFE3, TGFBR1, TGFBR2, TGFBR3, TGM2, THBS1, THBS2, THRAP3, TJP1, TLE1, TLL2, TLR4, TLX3, TMEM127, TMEM132D, TMPRSS2, TNFAIP3, TNN, TNPO1, TOP1, TOP2A, TOP2B, TP53, TP53BP1, TP63, TP73, TPM3, TPR, TRAF5, TRERF1, TRIM24, TRIM58, TRIO, TRPC5, TRRAP, TSC1, TSC2, TSHR, TSHZ2, TSHZ3, TTF1, TTL, TUBA3C, TUBB3, TUSC3, TXNIP, TYMS, TYR, TYRP1, U2AF1, UBE2D2, UBR5, UGT1A1, UMPS, UPF3B, USH2A, USP6, USP8, VDAC2, VEGFA, VEZF1, VHL, VIM, WASF3, WDR90, WDTC1, WIPF1, WNK1, WNT5A, WSCD2, WT1, WWOX, WWP1, WWP2, XBP1, XPC, XPO1, XRCC1, XRCC2, XRCC3, YBX1, YY1AP1, ZBTB16, ZC3H11A, ZFHX3, ZFP36L1, ZFP36L2, ZFPM2, ZIC3, ZMAT3, ZNF217, ZNF384, ZNF521, ZNF638, ZNF750, ZNF804B, ZNF814
